Paper: PMC13552299
Source: Rummagene, which extracts columns of genes from supplementary tables. Genes are given as human symbols even where the study used another organism, and not in the table's order.

Column: v1.xml-Table_3-Gene_symbol
Genes (23): LTBP4, TMEM33, FBLN5, TMED2, EPC1, OBSCN, H1-5, COL3A1, SERPING1, ZNF496, THY1, CLEC3B, COL5A2, PHRF1, TCFL5, F9, C7, USP9Y, CAPZB, MFAP4, MCM8, SERPINC1, RAC3

Column: v1.xml-Table_4-Gene_symbol
Genes (24): CAVIN2, GOT2, DYNC1I2, ZNF268, TRPV2, CD34, HINT1, DCN, OLFML3, S100A16, CAP2, DYNC2H1, KRT18, SNX25, SFPQ, H2AC25, ACTC1, BUB3, FTL, ZAP70, H2AC20, RSBN1, NEXN, DBN1
